Paper: PMC7617116
Gene lists read by software from the paper's tables and supplementary files (Rummagene). Names were converted to human gene symbols, whatever the organism studied; row order is not kept.

Column: EMS181146-supplement-Supplementary_tables.docx-0-Trials_for_Paediatric_Solid_Tumours_1
Genes (48): CTNNB1, EGFR, ERBB2, EWSR1, FBXW7, FGFR1, FGFR2, FGFR3, FGFR4, GLI2, H3-3A, H3C1, H3C14, H3C2, H3C3, HRAS, IDH1, IDH2, IGF1R, KIT, KRAS, LIN28B, MAP2K1, MDM2, MDM4, MET, MYCN, MYOD1, NF1, NRAS, PDGFRA, PIK3CA, PIK3R1, PPM1D, PTCH1, PTEN, PTPN11, RB1, SMARCA4, SMARCB1, SMO, STAG2, STAG3, SUFU, TP53, TSC1, TSC2, WT1

Column: EMS181146-supplement-Supplementary_tables.docx-1-Gene
Genes (18): ALK, ATM, ATRX, BCOR, CTNNB1, FBXW7, FGFR3, FGFR4, KIT, MAP2K1, MYCN, MYOD1, NF1, NRAS, PDGFRA, PIK3CA, SMARCB1, TP53

Column: EMS181146-supplement-Supplementary_tables.docx-2-Gene
Genes (23): AKT1, ALK, ARID1A, ATM, CCND1, CDK4, CDKN2A, EGFR, ERBB2, FGFR2, FGFR3, MAP2K1, MDM4, MYCN, NF1, NRAS, PIK3CA, RB1, SETD2, SMARCA4, TERT, TP53, TSC2
